Source: Rummagene, which extracts columns of genes from supplementary tables. Genes are given as human symbols even where the study used another organism, and not in the table's order.

Genes (8): RUNX1 ITGAV TBX6 GATA2 MYB TBXT ITGB5 ITGB3
Column: CPR-54-e13012-s001.docx-0-Gene
Caption: the quantity of loaded cDNA in each reaction. Primers sequences are listed in Table **S1**  Supplementary Material  Click here for additional data file

Paper: PMC8016644
